Paper: PMC11773937
Source: Rummagene, which extracts columns of genes from supplementary tables. Genes are given as human symbols even where the study used another organism, and not in the table's order.

Column: 13024_2025_Article_803.nxml-Table_1-AD-risk_genes
Genes (21): CD2AP HS3ST5 PRKD3 ABCA7 MAF APOE EPDR1 SORT1 KLF16 TREM2 BIN1 ADAM17 INPP5D PICALM CLU SORL1 ABCA1 BCKDK ADAMTS1 FERMT2 PLCG2
